Paper: PMC11971416
Gene lists read by software from the paper's tables and supplementary files (Rummagene). Names were converted to human gene symbols, whatever the organism studied; row order is not kept.

Column: 41398_2025_3351_MOESM2_ESM.xlsx-Supplementary_Data_File_1-Unnamed_1
Genes (132): ABCB1, ADRA1A, ADRA1B, ADRA2A, ADRA2B, ADRA2C, ADRB1, ADRB2, ADRB3, AHR, AKT1, ANKK1, AR, ATP1A2, BDNF, C3, CBX1, CCKBR, CCL2, CHAT, CHRM1, CHRM2, CHRM3, CHRM4, CHRM5, CHRNA7, CNR1, COMT, CYP1A1, CYP1A2, CYP1B1, CYP2C19, CYP2C9, CYP2D6, CYP2E1, CYP3A4, CYP3A43, CYP3A5, DRD1, DRD2, DRD3, DRD4, DRD5, DTNBP1, EHMT2, EIF2AK4, EPM2A, FAAH, FASN, FKBP5, FMO1, FMO3, GAA, GCG, GDNF, GFER, GHRL, GIPR, GLP1R, GNB3, GRID2, GRIN2B, GRM3, GRM7, GSTM1, GSTM3, GSTT1, HLA-B, HLA-C, HLA-DPB1, HLA-DRB3, HLA-DRB5, HRH1, HRH3, HRH4, HTR1A, HTR1B, HTR1D, HTR1E, HTR2A, HTR2B, HTR2C, HTR3A, HTR6, HTR7, HTT, IL1A, IL2, ITIH3, JUND, KCNH2, KCNJ3, LEP, MC4R, MSANTD1, MTHFR, NR1I2, NT5E, NTF3, NTRK2, NTS, PDE4D, PIK3CG, PMCH, POLI, PPA2, PPARG, PRL, RABEP1, RGS4, SH2B1, SLC1A1, SLC6A3, SLC6A4, SPOPL, SRC, SV2C, TAAR6, TBC1D1, TJP1, TNF, TNFRSF11A, TPMT, UGT1A1, UGT1A10, UGT1A3, UGT1A4, UGT1A5, UGT1A6, UGT1A7, UGT1A8, UGT1A9

Column: 41398_2025_3351_MOESM2_ESM.xlsx-Supplementary_Data_File_1-Unnamed_2
Genes (33): APEX1, BAX, BLM, CBX1, CHRM1, CHRNA2, COMT, CYP2D6, DBH, DRD1, DRD2, DRD3, DRD4, DRD5, EHMT2, FEN1, HOMER1, HRH1, HSD17B10, IL15, KDM4A, KDM4E, MAOB, MPHOSPH8, MT-CO1, MTHFR, POLH, POLI, POLK, RECQL, SLC22A1, SLC6A3, WRN

Column: 41398_2025_3351_MOESM2_ESM.xlsx-Supplementary_Data_File_1-Unnamed_3
Genes (52): ABCB1, ADORA2B, ALDH1A1, AR, ARSA, CACNA1B, CACNA2D1, CACNA2D2, CACNB3, CACNB4, CBX1, COMT, CYP1A2, CYP2C19, CYP2D6, CYP3A4, DDC, DRD1, DRD2, DRD3, DRD4, DRD5, EHMT2, FOS, GDNF, GPR35, HPGD, HSD17B10, HTR1A, IL2, KDM4A, KDM4E, LEP, MAOB, MAPT, MTHFR, MYC, NFE2L2, NPY, RGS4, SAG, SCN11A, SCN1A, SCN2A, SCN3A, SCN4A, SCN5A, SCN7A, SCN8A, SCN9A, SLC22A1, VDR

Column: 41398_2025_3351_MOESM2_ESM.xlsx-Supplementary_Data_File_4-Unnamed_1
Genes (94): ADAMTSL1, APOE, BCKDK, BIN3, BRINP1, BST1, CA8, CAB39L, CCDC62, CCDC82, CDH8, CNKSR3, CNTN1, COL13A1, COL5A2, CRHR1, CTSB, CYP17A1, DCUN1D1, DGKQ, DNAJC1, FAM47E, FAM47E-STBD1, FRY, GAK, GBA1, GBF1, GCH1, GPHN, GPNMB, GPR65, HLA-DRA, INPP5F, IP6K2, ITGA8, ITPKB, KANSL1, KCNB2, KCNIP4, KLHDC1, LHFPL2, LMNA, LRRC37A2, LRRK2, MAP4K4, MAPT, MCCC1, MDGA2, MMRN1, MX2, NSF, NUCKS1, PABPN1L, PAM, PIP4P2, PLEKHM1, PLPPR1, PM20D1, PRSS53, RAB25, RABEP2, RIT2, RREB1, SCN2A, SH3GL2, SLC2A13, SLC41A1, SLC45A3, SLC50A1, SNCA, SPPL2C, SPTSSB, SREBF1, SSC4D, STH, STK39, SYT17, TCEANC2, TMC3, TMEM175, TMEM229B, TMPRSS9, TNK2, TPM1, TPTE2, TRAPPC2L, TYW1B, UNC13C, VPS13C, WBP1L, WNT3, ZNF165, ZNF646, ZP3

Column: 41398_2025_3351_MOESM2_ESM.xlsx-Supplementary_Data_File_4-Unnamed_2
Genes (15): AGAP1, BORCS7, CNNM2, CTIF, CTNNA3, DLG2, HIP1R, HLA-DRB1, ITIH1, LAMP3, LINC02210-CRHR1, NDUFAF2, RAI1, SIPA1L2, TBC1D5
